Paper: PMC2907155
Source: Rummagene, which extracts columns of genes from supplementary tables. Genes are given as human symbols even where the study used another organism, and not in the table's order.

Column: v1.xml-Table_2-Gene
Genes (8): MT-ND6 MT-ND3 MT-ATP6 DR1 MT-ND5 MT-ND2 MT-ND1 MT-ND4
